Gene lists read by software from the paper's tables and supplementary files (Rummagene). Names were converted to human gene symbols, whatever the organism studied; row order is not kept.

Genes (7): BAG6, C6orf47, DIO2, DIO3, GPANK1, MAB21L3, PRB3
Column: 12917_2018_Article_1490.nxml--Unnamed_0
Caption: whereas the mean for the DBM mix treatment group was 0.79 (range 0.6–0.93) (Table **5**)  Outcomes of dogs treated with DBM mix (D1–5) and dogs treated with GM (G1–5). Presented are the results based on Computed Tomographic imaging. ‘Width bridge’ is the width of the narrowest portion of the bony bridge in the osteotomy gap (in mm). 1Ratio of the narrowest bridge and the original cut. No significant differences were found between the two treatment groups (p = 0.1)D1D2D3D4D5MeanG1G2G3G4G5

Paper: PMC5963028
